Paper: PMC6815957 (part 4 of 6)
Source: Rummagene, which extracts columns of genes from supplementary tables. Genes are given as human symbols even where the study used another organism, and not in the table's order.

Column: thnov09p6856s2.xlsx-Table_S14-Unnamed_100
Caption: Supplementary tables  Click here for additional data file
Genes (11): ADAM33 ADISSP AP5S1 CDC25B CENPB GFRA4 HSPA12B MAVS PANK2 SIGLEC1 SPEF1

Column: thnov09p6856s2.xlsx-Table_S14-Unnamed_101
Caption: Supplementary tables  Click here for additional data file
Genes (42): ADARB1 AIRE CFAP410 COL18A1 COL6A1 COL6A2 DNMT3L FTCD GATD3 ICOSLG ITGB2 KRTAP10-1 KRTAP10-10 KRTAP10-11 KRTAP10-12 KRTAP10-2 KRTAP10-3 KRTAP10-4 KRTAP10-5 KRTAP10-6 KRTAP10-7 KRTAP10-8 KRTAP10-9 KRTAP12-1 KRTAP12-2 KRTAP12-3 KRTAP12-4 LRRC3 LSS PCBP3 PFKL POFUT2 PTTG1IP PWP2 SLC19A1 SLX9 SPATC1L SUMO3 TRAPPC10 TRPM2 TSPEAR UBE2G2

Column: thnov09p6856s2.xlsx-Table_S14-Unnamed_104
Caption: Supplementary tables  Click here for additional data file
Genes (5): ADAMTS14 NODAL PALD1 PRF1 TBATA

Column: thnov09p6856s2.xlsx-Table_S14-Unnamed_113
Caption: Supplementary tables  Click here for additional data file
Genes (24): ATP5ME CPLX1 CTBP1 DGKQ FAM53A FGFR3 FGFRL1 GAK IDUA LETM1 MAEA MYL5 PCGF3 PDE6B PIGG RNF212 SLBP SLC26A1 SLC49A3 SPON2 TACC3 TMEM129 TMEM175 UVSSA

Column: thnov09p6856s2.xlsx-Table_S14-Unnamed_117
Caption: Supplementary tables  Click here for additional data file
Genes (82): ABCG4 APOA1 APOA4 APOA5 APOC3 ARCN1 ATP5MG BACE1 BCL9L BUD13 C11orf71 C1QTNF5 C2CD2L CADM1 CBL CD3D CD3E CD3G CENATAC CEP164 CXCR5 DDX6 DPAGT1 DRC12 DSCAML1 FOXR1 FXYD2 FXYD6 FXYD6-FXYD2 H2AX HINFP HMBS HTR3A HTR3B HYOU1 IFT46 IL10RA JAML KMT2A MCAM MFRP MPZL2 MPZL3 NECTIN1 NHERF4 NLRX1 NNMT NXPE1 NXPE2 NXPE4 OAF PAFAH1B2 PCSK7 PHLDB1 POU2F3 RBM7 REXO2 RNF214 RNF26 RPS25 SCN2B SCN4B SIDT2 SIK3 SLC37A4 TAGLN THY1 TLCD5 TMEM25 TMPRSS13 TMPRSS4 TRAPPC4 TREH TRIM29 TTC36 UBE4A UPK2 USP2 USP28 VPS11 ZBTB16 ZPR1

Column: thnov09p6856s2.xlsx-Table_S14-Unnamed_118
Caption: Supplementary tables  Click here for additional data file
Genes (24): AANAT CDK3 CYGB EVPL EXOC7 FOXJ1 GALR2 JMJD6 METTL23 MXRA7 PRCD PRPSAP1 QRICH2 RHBDF2 RNF157 SPHK1 SRP68 SRSF2 ST6GALNAC1 ST6GALNAC2 TEN1 UBALD2 UBE2O ZACN

Column: thnov09p6856s2.xlsx-Table_S14-Unnamed_119
Caption: Supplementary tables  Click here for additional data file
Genes (30): ADAM15 CKS1B CLK2 DCST1 DCST2 DPM3 EFNA1 EFNA3 EFNA4 ENTREP3 FDPS FLAD1 GBA1 HCN3 KCNN3 KRTCAP2 LENEP MTX1 MUC1 PBXIP1 PKLR PMVK PYGO2 RUSC1 SCAMP3 SHC1 SLC50A1 THBS3 TRIM46 ZBTB7B

Column: thnov09p6856s2.xlsx-Table_S14-Unnamed_125
Caption: Supplementary tables  Click here for additional data file
Genes (16): ACSF3 APRT CBFA2T3 CDH15 CDT1 CTU2 CYBA GALNS IL17C MVD PABPN1L PIEZO1 RNF166 SLC22A31 SNAI3 TRAPPC2L

Column: thnov09p6856s2.xlsx-Table_S14-Unnamed_127
Caption: Supplementary tables  Click here for additional data file
Genes (8): DUSP12 FCGR2B FCGR2C FCGR3A FCGR3B FCRLA FCRLB HSPA6

Column: thnov09p6856s2.xlsx-Table_S14-Unnamed_129
Caption: Supplementary tables  Click here for additional data file
Genes (39): ARID3B CCDC33 CD276 CLK3 COMMD4 COX5A CPLX3 CSK CYP11A1 CYP1A1 CYP1A2 EDC3 FAM219B GOLGA6A GOLGA6C GOLGA6D HCN4 INSYN1 ISLR ISLR2 LMAN1L LOXL1 MAN2C1 MPI NEIL1 NPTN PML PPCDC PRMT2IP REC114 RPP25 SCAMP2 SCAMP5 SEMA7A STOML1 STRA6 TBC1D21 UBL7 ULK3

Column: thnov09p6856s2.xlsx-Table_S14-Unnamed_131
Caption: Supplementary tables  Click here for additional data file
Genes (10): AEBP1 CAMK2B DBNL GCK MYL7 PGAM2 POLD2 POLM SPDYE1 YKT6

Column: thnov09p6856s2.xlsx-Table_S14-Unnamed_136
Caption: Supplementary tables  Click here for additional data file
Genes (18): ARIH2 ATRIP CCDC51 CELSR3 COL7A1 IP6K2 NCKIPSD PFKFB4 PLXNB1 PRKAR2A SHISA5 SLC25A20 SLC26A6 TMA7 TMEM89 TREX1 UCN2 UQCRC1

Column: thnov09p6856s2.xlsx-Table_S14-Unnamed_140
Caption: Supplementary tables  Click here for additional data file
Genes (459): AARS2 ABCC10 ABHD16A ADGRB3 ADGRF1 ADGRF4 ADGRF5 AFG1L AGER AGPAT1 AIF1 AK9 AKIRIN2 ANKRD6 ANKS1A APOBEC2 APOM ARMC12 ARMC2 ASCC3 ATF6B ATG5 ATP6V1G2 B3GALT4 B3GAT2 BACH2 BAG2 BAG6 BAK1 BCKDHB BEND3 BEND6 BICRAL BLTP3A BMP5 BNIP5 BRD2 BRPF3 BTBD9 BTNL2 BYSL C2 C4A C4B C6orf132 C6orf141 C6orf163 C6orf47 C6orf89 CAPN11 CASP8AP2 CCDC167 CCNC CCND3 CD109 CD164 CD2AP CDC50A CDC5L CDKN1A CENPQ CEP162 CEP57L1 CFAP206 CFB CGA CGAS CILK1 CLIC1 CLIC5 CLPS CLPSL1 CLPSL2 CMTR1 CNPY3 CNR1 COL11A2 COL12A1 COL19A1 COL21A1 COL9A1 COQ3 COX7A2 CPNE5 CRIP3 CRISP1 CRISP2 CRISP3 CSNK2B CUL7 CUL9 CUTA CYB5R4 CYP21A2 CYP39A1 DAAM2 DAXX DDAH2 DDX39B DDX43 DEF6 DEFB110 DEFB112 DEFB113 DEFB114 DLK2 DNAH8 DNPH1 DOP1A DPPA5 DRC5 DST DXO EEF1A1 EFHC1 EGFL8 EHMT2 ELOVL4 ELOVL5 ENPP4 ENPP5 EPHA7 ETV7 EYS FAM135A FANCE FAXC FBXL4 FBXO9 FGD2 FHL5 FILIP1 FKBP5 FKBPL FOXO3 FOXP4 FRS3 FUT9 GABRR1 GABRR2 GCLC GCM1 GFRAL GJA10 GJB7 GLO1 GLP1R GLYATL3 GNMT GPANK1 GPR63 GPSM3 GRIK2 GRM4 GSTA1 GSTA2 GSTA3 GSTA4 GSTA5 GTPBP2 GUCA1A GUCA1B HACE1 HCRTR2 HLA-B HLA-C HLA-DMA HLA-DMB HLA-DOA HLA-DOB HLA-DPA1 HLA-DPB1 HLA-DQA1 HLA-DQA2 HLA-DQB1 HLA-DQB2 HLA-DRA HLA-DRB1 HLA-DRB5 HMGA1 HMGCLL1 HMGN3 HSD17B8 HSP90AB1 HSPA1A HSPA1B HSPA1L HTR1B HTR1E IBTK IL17A IL17F ILRUN IMPG1 IP6K3 IRAK1BP1 ITPR3 KCNK16 KCNK17 KCNK5 KCNQ5 KCTD20 KHDC1 KHDC1L KHDC3L KHDRBS2 KIAA1586 KIF6 KIFC1 KLC4 KLHDC3 KLHL31 KLHL32 LCA5 LEMD2 LGSN LHFPL5 LIN28B LMBRD1 LRFN2 LRRC1 LRRC73 LSM2 LST1 LTA LTB LY6G5B LY6G5C LY6G6C LY6G6D LY6G6F LYRM2 MAD2L1BP MANEA MAP3K7 MAPK13 MAPK14 MCCD1 MCHR2 MCM3 MDFI MDGA1 MDN1 ME1 MEA1 MED20 MEP1A MICA MICAL1 MICB MLIP MLN MMS22L MMUT MOCS1 MPIG6B MRAP2 MRPL14 MRPL2 MRPS10 MRPS18A MSH5 MTCH1 MTO1 MTRES1 MYO6 NCR2 NCR3 NDUFAF4 NELFE NEU1 NFKBIE NFKBIL1 NFYA NOTCH4 NR2E1 NT5E NUDT3 OARD1 OGFRL1 OOEP OPN5 ORC3 OSTM1 PACSIN1 PAQR8 PBX2 PDSS2 PEX39 PEX6 PFDN6 PGC PGK2 PGM3 PHF1 PHF3 PHIP PI16 PIM1 PKHD1 PLA2G7 PM20D2 PNISR PNPLA1 PNRC1 POLH POLR1C POPDC1 POPDC3 POU3F2 PPARD PPIL1 PPIL6 PPP2R5D PPT2 PRDM1 PRDM13 PREP PRICKLE4 PRIM2 PRPH2 PRRC2A PRRT1 PRSS35 PSMB8 PSMB9 PTCHD4 PTCRA PTK7 PTP4A1 PXT1 QRSL1 RAB23 RARS2 RCAN2 RGL2 RHAG RIMS1 RING1 RIPPLY2 RNF5 RNF8 RNGTT RPL10A RPL7L1 RPS10 RPS10-NUDT3 RPS18 RRAGD RRP36 RSPH9 RTN4IP1 RUNX2 RWDD2A RXRB SACK1B SAPCD1 SAYSD1 SCML4 SCUBE3 SDHAF4 SEC63 SENP6 SESN1 SH3BGRL2 SIM1 SKIC2 SLC17A5 SLC22A7 SLC25A27 SLC26A8 SLC29A1 SLC35A1 SLC35B2 SLC39A7 SLC44A4 SMAP1 SMIM29 SMIM8 SMPD2 SNAP91 SNRPC SNX14 SNX3 SOBP SPACA1 SPATS1 SPDEF SRF SRPK1 SRSF12 SRSF3 STK38 SUPT3H SYNCRIP SYNGAP1 TAF11 TAF8 TAP1 TAP2 TAPBP TBC1D22B TBCC TBX18 TCP11 TDRD6 TEAD3 TENT5A TFAP2B TFAP2D TFEB TINAG TJAP1 TMEM14A TMEM151B TMEM217 TMEM63B TNF TNFRSF21 TNXB TOMM6 TPBG TRAM2 TREM1 TREM2 TREML1 TREML2 TREML4 TRERF1 TSBP1 TSPO2 TTBK1 TTK TULP1 UBE2J1 UBE3D UBR2 UFL1 UNC5CL UQCC2 USP45 USP49 VARS1 VEGFA VPS52 VWA7 WDR46 WHR1 XPO5 YIPF3 ZBTB12 ZBTB22 ZBTB24 ZBTB9 ZFAND3 ZNF292 ZNF318 ZNF451 ZNF76

Column: thnov09p6856s2.xlsx-Table_S14-Unnamed_143
Caption: Supplementary tables  Click here for additional data file
Genes (7): ATP1A2 IGSF8 IGSF9 KCNJ10 KCNJ9 PIGM SLAMF9

Column: thnov09p6856s2.xlsx-Table_S14-Unnamed_148
Caption: Supplementary tables  Click here for additional data file
Genes (116): ABAT ABCA3 ADCY9 ALG1 AMDHD2 ANKS3 ATP6V0C BICDL2 BRICD5 C16orf89 C16orf90 C16orf96 CARHSP1 CASKIN1 CCNF CDIP1 CEMP1 CLDN6 CLDN9 CORO7 CORO7-PAM16 CREBBP DNAAF8 DNAJA3 DNASE1 DNASE1L2 E4F1 ECI1 EEF2KMT ELOB FLYWCH1 FLYWCH2 GFER GLIS2 GLYR1 GREP1 HCFC1R1 HMOX2 HS3ST6 IFT38 IL32 KCTD5 KREMEN2 MEFV METTL22 MGRN1 MLST8 MMP25 MSRB1 NAA60 NAGPA NDUFB10 NHERF2 NLRC3 NMRAL1 NOXO1 NPW NTHL1 NTN3 NUDT16L1 OR1F1 OR2C1 PAM16 PAQR4 PDPK1 PGP PKD1 PKMYT1 PMM2 PPL PRSS21 PRSS22 PRSS27 PRSS33 PRSS41 RAB26 RBFOX1 RNF151 RNPS1 ROGDI RPL3L RPS2 SEC14L5 SEPTIN12 SLX4 SRL SRRM2 SYNGR3 TBC1D24 TBL3 TEDC2 TFAP4 THOC6 TIGD7 TMEM114 TMEM186 TNFRSF12A TRAF7 TRAP1 TSC2 UBALD1 UBN1 USP7 VASN ZG16B ZNF174 ZNF200 ZNF205 ZNF213 ZNF263 ZNF500 ZNF597 ZNF598 ZNF75A ZSCAN10 ZSCAN32

Column: thnov09p6856s2.xlsx-Table_S14-Unnamed_151
Caption: Supplementary tables  Click here for additional data file
Genes (30): ACY3 AIP ALDH3B1 ALDH3B2 ANKRD13D CABP2 CABP4 CARNS1 CDK2AP2 CHKA CLCF1 CORO1B GPR152 GRK2 GSTP1 NDUFS8 NDUFV1 NUDT8 PITPNM1 POLD4 PPP1CA PTPRCAP RAD9A RPS6KB2 SSH3 TBC1D10C TBX10 TCIRG1 TMEM134 UNC93B1

Column: thnov09p6856s2.xlsx-Table_S14-Unnamed_156
Caption: Supplementary tables  Click here for additional data file
Genes (26): B4GALT7 DBN1 DDX41 DOK3 F12 FAM153A FAM193B GMCL2 GRK6 HNRNPAB LMAN2 MXD3 N4BP3 NHP2 NSD1 PDLIM7 PFN3 PHYKPL PRELID1 PROP1 PRR7 RAB24 RGS14 RMND5B SLC34A1 TMED9

Column: thnov09p6856s2.xlsx-Table_S14-Unnamed_157
Caption: Supplementary tables  Click here for additional data file
Genes (7): CDHR2 EIF4E1B GPRIN1 HK3 SNCB TSPAN17 UNC5A

Column: thnov09p6856s2.xlsx-Table_S14-Unnamed_159
Caption: Supplementary tables  Click here for additional data file
Genes (57): ABHD16B ADRM1 ARFGAP1 ARFRP1 BHLHE23 BIRC7 C20orf204 CABLES2 CHRNA4 COL20A1 COL9A3 DIDO1 DNAJC5 EEF1A2 FNDC11 GATA5 GID8 GMEB2 HELZ2 HRH3 KCNQ2 LAMA5 LIME1 LKAAEAR1 MRGBP MTG2 MYT1 NKAIN4 NPBWR2 NTSR1 OGFR OPRL1 OSBPL2 PCMTD2 PPDPF PRPF6 PTK6 RBBP8NL RGS19 RPS21 RTEL1 SAMD10 SLC17A9 SLC2A4RG SLCO4A1 SOX18 SRMS STMN3 TCEA2 TCFL5 TNFRSF6B TPD52L2 UCKL1 YTHDF1 ZBTB46 ZGPAT ZNF512B

Column: thnov09p6856s2.xlsx-Table_S14-Unnamed_160
Caption: Supplementary tables  Click here for additional data file
Genes (182): AADACL3 AADACL4 ACOT7 ACTL8 AGMAT AGTRAP AKR7A2 AKR7A3 AKR7L ALDH4A1 ANGPTL7 ARHGEF10L ARHGEF19 ATP13A2 CA6 CAMK2N1 CAMTA1 CAPZB CASP9 CASZ1 CDA CELA2A CELA2B CENPS-CORT CFAP107 CIROZ CLCN6 CLCNKA CLCNKB CLSTN1 CORT CPLANE2 CROCC CTNNBIP1 CTRC DDI2 DDOST DFFA DHRS3 DISP3 DNAJC11 DNAJC16 DRAXIN EFHD2 EIF4G3 EMC1 ENO1 EPHA2 ERRFI1 ESPN EXOSC10 FAM131C FAM43B FBLIM1 FBXO2 FBXO42 FBXO44 FBXO6 FHAD1 GPR153 GPR157 H6PD HES2 HES3 HNRNPCL1 HP1BP3 HSPB7 HTR6 ICMT IFFO2 IGSF21 KAZN KIAA2013 KIF17 KIF1B KLHDC7A KLHL21 LRRC38 LZIC MAD2L2 MASP2 MFAP2 MFN2 MICOS10 MICOS10-NBL1 MIIP MRTO4 MTHFR MTOR MUL1 NBL1 NBPF1 NECAP2 NMNAT1 NOL9 NPPA NPPB OTUD3 PADI1 PADI2 PADI3 PADI4 PADI6 PARK7 PAX7 PDPN PER3 PEX14 PGD PHF13 PIK3CD PINK1 PLA2G2A PLA2G2C PLA2G2D PLA2G2E PLA2G2F PLA2G5 PLEKHG5 PLEKHM2 PLOD1 PRAMEF1 PRAMEF10 PRAMEF11 PRAMEF12 PRAMEF13 PRAMEF14 PRAMEF15 PRAMEF17 PRAMEF18 PRAMEF19 PRAMEF2 PRAMEF20 PRAMEF22 PRAMEF4 PRAMEF5 PRAMEF6 PRAMEF7 PRAMEF8 PRAMEF9 PRDM2 RBP7 RCC2 RERE RNF186 SDHB SH2D5 SLC25A33 SLC25A34 SLC2A5 SLC2A7 SLC45A1 SLC66A1 SPATA21 SPEN SPSB1 SRARP SRM SZRD1 TARDBP TAS1R1 TAS1R2 THAP3 TMCO4 TMEM201 TMEM51 TMEM82 TNFRSF1B TNFRSF25 TNFRSF8 TNFRSF9 UBE4B UBIAD1 UBR4 UBXN10 UQCRHL UTS2 VAMP3 VPS13D VWA5B1 ZBTB17 ZBTB48

Column: thnov09p6856s2.xlsx-Table_S14-Unnamed_161
Caption: Supplementary tables  Click here for additional data file
Genes (6): FAHD2A KCNIP3 PROM2 TRIM43 TRIM43B ZNF2

Column: thnov09p6856s2.xlsx-Table_S14-Unnamed_164
Caption: Supplementary tables  Click here for additional data file
Genes (7): AP3S2 ARPIN-AP3S2 CIB1 GDPGP1 IDH2 SEMA4B ZNF710

Column: thnov09p6856s2.xlsx-Table_S14-Unnamed_168
Caption: Supplementary tables  Click here for additional data file
Genes (459): AAGAB ABHD17C ABHD2 ACAN ACSBG1 ACTC1 ADAM10 ADAMTS7 ADAMTSL3 ADPGK AEN AFG2B AGBL1 AKAP13 ALDH1A2 ALPK3 ANKDD1A ANKRD34C ANKRD63 ANP32A ANXA2 AP3B2 AP4E1 APBA2 APH1B AQP9 AQR ARHGAP11A ARHGAP11B ARID3B ARIH1 ARNT2 ARPP19 ATOSA ATP8B4 AVEN B2M BAHD1 BBS4 BCL2A1 BCL2L10 BLOC1S6 BMF BNC1 BNIP2 BTBD1 BUB1B C15orf40 C15orf61 C15orf62 C2CD4A C2CD4B CA12 CALML4 CAPN3 CATSPER2 CCDC32 CCDC33 CCDC9B CCNB2 CCNDBP1 CCPG1 CD276 CDAN1 CDIN1 CELF6 CEMIP CEP152 CFAP161 CGNL1 CHAC1 CHRFAM7A CHRM5 CHRNA3 CHRNA5 CHRNA7 CHRNB4 CHST14 CIAO2A CIB2 CILP CIMAP1C CKMT1A CKMT1B CLK3 CLN6 CLPX COMMD4 COPS2 CORO2B COX5A COXFA4L3 CPEB1 CPLX3 CRABP1 CSK CSNK1G1 CSPG4 CTDSPL2 CTSH CTXN2 CYP11A1 CYP19A1 CYP1A1 CYP1A2 DAPK2 DENND4A DET1 DIS3L DISP2 DLL4 DMXL2 DNAAF4 DNAJA4 DNAJC17 DPH6 DPP8 DTWD1 DUOX1 DUOX2 DUOXA1 DUOXA2 DUT EDC3 EHD4 EID1 EIF2AK4 EIF3J ELL3 EMC4 EMC7 ENTREP2 EPB42 ETFA EXD1 FAH FAM219B FAM227B FAM81A FAN1 FANCI FBN1 FBXL22 FBXO22 FEM1B FGF7 FMN1 FOXB1 FRMD5 FSD2 FSIP1 GABPB1 GALK2 GANC GATM GCHFR GCNT3 GCOM1 GJD2 GLCE GLDN GNB5 GOLGA6A GOLGA6B GOLGA6C GOLGA6D GOLGA6L10 GOLGA6L9 GOLGA8A GOLGA8B GOLGA8F GOLGA8G GOLM2 GPR176 GRAMD2A GREM1 GTF2A2 HACD3 HAPLN3 HAUS2 HCN4 HDC HDGFL3 HERC1 HEXA HIGD2B HMG20A HOMER2 HYKK HYPK ICE2 IDH3A IGDCC3 IGDCC4 IL16 IMP3 INO80 INSYN1 INTS14 IQCH IREB2 ISG20 ISL2 ISLR ISLR2 ITGA11 ITPKA IVD JMJD7 JMJD7-PLA2G4B KATNBL1 KBTBD13 KIF23 KLF13 KLHL25 KNL1 KNSTRN LACTB LARP6 LCMT2 LCTL LDHAL6B LEO1 LINGO1 LIPC LMAN1L LOXL1 LPCAT4 LRRC49 LRRC57 LTK LYSMD2 MAN2C1 MAP1A MAP2K1 MAP2K5 MAPDA MAPK6 MAPKBP1 MEGF11 MEIS2 MESD MEX3B MFAP1 MFGE8 MGA MINAR1 MINDY2 MNS1 MORF4L1 MPI MRPL46 MRPS11 MTFMT MTHFS MTMR10 MYEF2 MYO1E MYO5A MYO5C MYO9A MYZAP NDUFAF1 NEDD4 NEIL1 NEO1 NMB NOP10 NOX5 NPTN NR2E3 NRG4 NSMCE3 NTRK3 NUSAP1 NUTM1 OAZ2 OIP5 ONECUT1 OTUD7A PAK6 PAQR5 PARP16 PARP6 PATL2 PCLAF PDCD7 PDE8A PDIA3 PEAK1 PGBD4 PHGR1 PIAS1 PIF1 PIGB PKM PLA2G4B PLA2G4D PLA2G4E PLA2G4F PLCB2 PLEKHO2 PML POLR2M PPCDC PPIB PPIP5K1 PPP1R14D PRMT2IP PRTG PSMA4 PSTPIP1 PTPN9 PYGO1 RAB11A RAB27A RAB8B RAD51 RAMAC RASGRF1 RASGRP1 RASL12 RBPMS2 RCN2 REC114 RFX7 RHOV RLBP1 RMDN3 RNF111 RORA RPAP1 RPL4 RPLP1 RPP25 RPS17 RPS27L RPUSD2 RSL24D1 RTF1 RYR3 SAXO2 SCAMP2 SCAMP5 SCAPER SCG3 SCG5 SEC11A SECISBP2L SEMA6D SEMA7A SENP8 SERF2 SERINC4 SH2D7 SH3GL3 SHC4 SHF SIN3A SKIC8 SKOR1 SLC12A1 SLC12A6 SLC24A1 SLC24A5 SLC27A2 SLC28A1 SLC28A2 SLC30A4 SLC51B SLTM SMAD3 SMAD6 SNAP23 SNAPC5 SNUPN SNX1 SNX22 SNX33 SORD SPESP1 SPG11 SPG21 SPINT1 SPPL2A SPRED1 SPTBN5 SQOR SRP14 ST20-MTHFS STARD5 STARD9 STOML1 STRA6 STRC TBC1D21 TBC1D2B TCF12 TERB2 TEX9 TGM5 TGM7 THAP10 THBS1 THSD4 TIPE3 TIPIN TJP1 TLE3 TLN2 TLNRD1 TM6SF1 TMC3 TMCO5A TMED3 TMEM202 TMEM266 TMEM62 TMEM87A TMOD2 TMOD3 TP53BP1 TPM1 TRIM69 TRIP4 TRPM1 TRPM7 TSLIG3B TSPAN3 TTBK2 TUBGCP4 TYRO3 UACA UBAP1L UBE2Q2 UBL7 UBR1 ULK3 UNC13C USP3 USP50 USP8 VPS13C VPS18 VPS39 WDR72 WDR73 WDR76 WHAMM ZFAND6 ZFYVE19 ZNF106 ZNF280D ZNF592 ZNF609 ZNF770 ZSCAN2 ZSCAN29 ZWILCH

Column: thnov09p6856s2.xlsx-Table_S14-Unnamed_169
Caption: Supplementary tables  Click here for additional data file
Genes (25): ACP6 BOLA1 FCGR1A GJA5 GJA8 GPHRB H2AC18 H2AC19 H2AC20 H2AC21 H2BC18 H2BC21 H3C13 H3C14 H3C15 H4C14 H4C15 NBPF11 NBPF14 NBPF15 PPIAL4A PPIAL4C PPIAL4D PPIAL4E PPIAL4F

Column: thnov09p6856s2.xlsx-Table_S14-Unnamed_171
Caption: Supplementary tables  Click here for additional data file
Genes (39): ARMC7 ATP5PD BTBD17 CD300A CD300C CD300E CD300LB CD300LD CD300LF CDC42EP4 CDR2L COG1 CPSF4L DNAI2 FADS6 FDXR GPR142 GPRC5C GRIN2C HID1 KCTD2 KIF19 MRPL58 MTNAP1 NAT9 NHERF1 NT5C OTOP2 OTOP3 RAB37 RPL38 SDK2 SLC16A5 SLC38A12 SLC39A11 SSTR2 TTYH2 USH1G VCF1

Column: thnov09p6856s2.xlsx-Table_S14-Unnamed_172
Caption: Supplementary tables  Click here for additional data file
Genes (10): AVP DDRGK1 DNAAF9 FASTKD5 GNRH2 ITPA MRPS26 OXT SLC4A11 UBOX5

Column: thnov09p6856s2.xlsx-Table_S14-Unnamed_173
Caption: Supplementary tables  Click here for additional data file
Genes (16): ARHGEF11 BCAN CRABP2 GPATCH4 HAPLN2 HDGF INSRR ISG20L2 LRRC71 METTL25B MRPL24 NES NTRK1 PEAR1 PRCC SH2D2A

Column: thnov09p6856s2.xlsx-Table_S14-Unnamed_174
Caption: Supplementary tables  Click here for additional data file
Genes (7): ABCC8 KCNC1 KCNJ11 MYOD1 SERGEF TPH1 USH1C

Column: thnov09p6856s2.xlsx-Table_S14-Unnamed_176
Caption: Supplementary tables  Click here for additional data file
Genes (766): A4GNT ABHD10 ABHD14A ABHD14A-ACY1 ABHD14B ABHD5 ABHD6 ABI3BP ABTB1 ACAA1 ACAD11 ACAD9 ACOX2 ACP3 ACTR8 ACVR2B ACY1 ADAMTS9 ADCY5 ADGRG7 ADPRH AGTR1 ALAS1 ALCAM ALDH1L1 ALG1L2 ALS2CL AMIGO3 AMOTL2 AMT ANAPC13 ANKRD28 ANKUB1 ANO10 APEH APPL1 ARF4 ARGFX ARHGAP31 ARHGEF3 ARIH2 ARL13B ARL6 ARL6IP5 ARMC8 ARPC4 ARPC4-TTLL3 ARPP21 ASB14 ASTE1 ATG3 ATG7 ATP1B3 ATP2B2 ATP2C1 ATP6V1A ATR ATRIP ATXN7 AZI2 B4GALT4 BAP1 BBX BFSP2 BOC BRK1 BRPF1 BSN BTD BTLA C3orf18 C3orf22 C3orf38 C3orf49 C3orf52 C3orf62 CACNA1D CACNA2D2 CACNA2D3 CADM2 CADPS CAMK1 CAMKV CAMP CAND2 CAPN7 CASR CBLB CCDC12 CCDC13 CCDC14 CCDC174 CCDC191 CCDC51 CCDC54 CCDC66 CCDC71 CCDC80 CCK CCR1 CCR2 CCR3 CCR4 CCR5 CCR8 CCR9 CCRL2 CD200 CD200R1 CD200R1L CD47 CD80 CD86 CD96 CDC25A CDCP1 CDHR4 CDV3 CELSR3 CEP15 CEP63 CEP70 CEP97 CFAP100 CFAP20DC CFAP44 CFAP91 CFAP92 CGGBP1 CHCHD4 CHCHD6 CHDH CHMP2B CHST13 CHST2 CIDEC CIP2A CISH CLASP2 CLDN18 CLDND1 CLEC3B CLSTN2 CMC1 CMSS1 CMTM6 CMTM7 CMTM8 CNBP CNOT10 CNTN3 COL6A5 COL6A6 COL7A1 COL8A1 COLQ COMMD2 COPB2 COPG1 COX17 CP CPA3 CPB1 CPNE4 CPNE9 CPOX CRELD1 CRIPTO CRTAP CSPG5 CSRNP1 CSTA CTDSPL CTNNB1 CX3CR1 CXCR6 CYB561D2 CYP8B1 DAG1 DALRD3 DAZL DBR1 DCAF1 DCBLD2 DCLK3 DCP1A DENND6A DHFR2 DHX30 DIPK2A DLEC1 DNAH1 DNAH12 DNAJB8 DNAJC13 DNASE1L3 DOCK3 DPH3 DPPA2 DPPA4 DRD3 DTX3L DUSP7 DYNC1LI1 DZIP1L DZIP3 EAF1 EAF2 EBLN2 EEFSEC EFCAB12 EFCC1 EFHB EIF1B EIF4E3 ELP6 EMC3 ENTPD3 EOGT EOMES EPHA3 EPHA6 EPHB1 EPM2AIP1 ERC2 ESYT3 EXOG EXOSC7 FAIM FAM107A FAM162A FAM194C FAM3D FANCD2 FANCD2OS FBLN2 FBXL2 FBXO40 FBXW12 FEZF2 FGD5 FHIT FILIP1L FLNB FOXL2 FOXL2NB FOXP1 FRG2C FRMD4B FSTL1 FYCO1 GABRR3 GADL1 GALNT15 GAP43 GASK1A GATA2 GBE1 GCSAM GHRL GK5 GLB1 GLT8D1 GLYCTK GMPPB GNAI2 GNAT1 GNL3 GOLGA4 GOLGB1 GORASP1 GP9 GPD1L GPR15 GPR156 GPR27 GPR62 GPX1 GRAMD1C GRIP2 GRK7 GRM2 GSK3B GTF2E1 GTPBP8 GUCA1C GXYLT2 GYG1 H1-10 H1-8 HACD2 HACL1 HCLS1 HDAC11 HEG1 HEMK1 HESX1 HGD HHATL HHLA2 HIGD1A HLTF HMCES HPS3 HRH1 HSPBAP1 HTR1F HYAL1 HYAL2 HYAL3 IFRD2 IFT122 IFT57 IGSF11 IHO1 IL17RB IL17RC IL17RD IL17RE IL20RB ILDR1 IMPDH2 IMPG2 INKA1 IP6K1 IP6K2 IQCB1 IQCF1 IQCF2 IQCF3 IQCF5 IQCF6 IQSEC1 IRAK2 ISY1 ISY1-RAB43 ITGA9 ITGB5 ITIH1 ITIH3 ITIH4 JAGN1 KALRN KAT2B KBTBD12 KBTBD8 KCNH8 KCTD6 KIAA1143 KIF15 KIF9 KLF15 KLHDC8B KLHL18 KLHL40 KPNA1 KRABD1 KY LAMB2 LARS2 LHFPL4 LIMD1 LMOD3 LNP1 LRIG1 LRRC2 LRRC3B LRRC58 LRRFIP2 LRTM1 LSAMP LSM3 LSMEM2 LTF LYZL4 LZTFL1 MAGI1 MANF MAP4 MAPKAPK3 MBD4 MCM2 METTL6 MGLL MITF MIX23 MKRN2 MLH1 MOBP MON1A MORC1 MRAS MRPL3 MRPS22 MRPS25 MSL2 MST1 MST1R MTMR14 MUC13 MUSTN1 MYD88 MYH15 MYL3 MYLK MYRIP NAA50 NBEAL2 NCK1 NCKIPSD NDUFAF3 NDUFB4 NECTIN3 NEK10 NEK11 NEK4 NFKBIZ NGLY1 NICN1 NISCH NIT2 NKIRAS1 NKTR NME6 NME9 NMNAT3 NPHP3 NPRL2 NR1D2 NR1I2 NR2C2 NSUN3 NT5DC2 NUDT16 NUP210 NXPE3 OGG1 OR5AC2 OR5H1 OR5H14 OR5H15 OR5H2 OR5H6 OR5K1 OR5K2 OR5K3 OR5K4 OSBPL10 OSBPL11 OXNAD1 OXSM OXSR1 P4HTM PAQR9 PARP14 PARP15 PARP3 PARP9 PBRM1 PCBP4 PCCB PCNP PCOLCE2 PDCD6IP PDE12 PDHB PDIA5 PDZRN3 PFKFB4 PFN2 PHF7 PHLDB2 PIK3CB PIK3R4 PLA1A PLCD1 PLCL2 PLCXD2 PLOD2 PLS1 PLSCR1 PLSCR2 PLSCR4 PLSCR5 PLXNA1 PLXNB1 PLXND1 POC1A PODXL2 POGLUT1 POLQ POMGNT2 POPDC2 POU1F1 PP2D1 PPARG PPM1M PPP2R3A PPP4R2 PRICKLE2 PRKAR2A PRKCD PROK2 PROS1 PRR23A PRR23B PRR23C PRRT3 PRSS50 PSMD6 PTH1R PTPN23 PTPRG PXK PXYLP1 QRICH1 QTRT2 RAB43 RAB5A RAB6B RAB7A RABL3 RAD54L2 RAF1 RARB RASA2 RASSF1 RBM15B RBM5 RBM6 RBMS3 RBP1 RBP2 RBSN RETNLB RFT1 RFTN1 RHO RHOA RIOX2 RMP64 RNF123 RNF13 RNF7 ROBO1 ROBO2 ROPN1 ROPN1B RPL14 RPL15 RPL24 RPL29 RPL32 RPN1 RPP14 RPSA RPUSD3 RRP9 RTP3 RUVBL1 RYBP RYK SACM1L SATB1 SCAP SCN10A SCN11A SCN5A SEC13 SEC22A SEC22C SEC61A1 SELENOK SEMA3B SEMA3F SEMA3G SEMA5B SENP7 SERP1 SETD2 SETD5 SFMBT1 SGO1 SH3BP5 SHISA5 SHQ1 SIDT1 SLC12A8 SLC15A2 SLC22A13 SLC22A14 SLC25A20 SLC25A26 SLC25A36 SLC25A38 SLC26A6 SLC35A5 SLC35G2 SLC38A3 SLC41A3 SLC49A4 SLC4A7 SLC6A1 SLC6A11 SLC6A20 SLC6A6 SLC9A9 SLC9C1 SLCO2A1 SLMAP SMARCC1 SNRK SNTN SNX4 SOX14 SPATA12 SPCS1 SPICE1 SPINK8 SPSB4 SRPRB SS18L2 ST3GAL6 STAB1 STAC STAG1 STIMATE STIMATE-MUSTN1 STT3B STX19 STXBP5L SUCLG2 SUSD5 SYN2 SYNPR TADA3 TAFA1 TAFA4 TAGLN3 TAMM41 TASOR TATDN2 TBC1D23 TBC1D5 TCAIM TCTA TEX264 TEX55 TF TFDP2 TFG TGFBR2 TGM4 THOC7 THRB TIGIT TIMMDC1 TIMP4 TKT TLR9 TM4SF1 TM4SF18 TM4SF4 TMA7 TMCC1 TMEM108 TMEM115 TMEM158 TMEM39A TMEM40 TMEM42 TMEM43 TMEM45A TMEM89 TMF1 TMIE TMPPE TMPRSS7 TNNC1 TOMM70 TOP2B TOPAZ1 TOPBP1 TPRA1 TRAIP TRAK1 TRANK1 TRAT1 TREX1 TRH TRIM42 TRIM71 TRMT10C TRPC1 TSC22D2 TSEN2 TTC21A TTLL3 TUSC2 TWF2 TXNRD3 U2SURP UBA3 UBA5 UBA7 UBE2E1 UBE2E2 UBP1 UCN2 ULK4 UMPS UPK1B UQCC5 UQCRC1 UROC1 USF3 USP19 USP4 VGLL3 VGLL4 VHL VILL VIPR1 WDR48 WDR5B WDR6 WDR82 WNT5A WNT7A WWTR1 XCR1 XIRP1 XPC XRN1 XYLB ZBED2 ZBTB11 ZBTB20 ZBTB38 ZBTB47 ZCWPW2 ZDHHC23 ZDHHC3 ZIC1 ZIC4 ZKSCAN7 ZMYND10 ZNF148 ZNF197 ZNF35 ZNF385D ZNF445 ZNF501 ZNF502 ZNF589 ZNF619 ZNF620 ZNF621 ZNF654 ZNF660 ZNF662 ZNF717 ZNF80 ZNF860 ZPLD1 ZXDC

Column: thnov09p6856s2.xlsx-Table_S14-Unnamed_177
Caption: Supplementary tables  Click here for additional data file
Genes (5): ADAM7 ADAMDEC1 DOCK5 NEFL NEFM

Column: thnov09p6856s2.xlsx-Table_S14-Unnamed_179
Caption: Supplementary tables  Click here for additional data file
Genes (121): ACTN3 ARL2 ATG2A ATL3 BAD BANF1 BATF2 BBS1 BRMS1 C11orf68 CAPN1 CATSPER1 CATSPERZ CCDC85B CCDC87 CCDC88B CCS CD248 CDC42BPG CDC42EP2 CDCA5 CFL1 CNIH2 COX8A CST6 CTSF CTSW DNAJC4 DPF2 DPP3 DRAP1 EFEMP2 EHBP1L1 EHD1 EIF1AD ESRRA FAM89B FAU FERMT3 FIBP FKBP2 FLRT1 FOSL1 FRMD8 GAL3ST3 GPHA2 GPR137 KAT5 KCNK4 KCNK7 KLC2 LTBP3 MACROD1 MAJIN MAP3K11 MAP4K2 MARK2 MEN1 MRPL11 MRPL49 MUS81 NAA40 NAALADL1 NPAS4 NRXN2 NUDT22 OTUB1 OVOL1 PACS1 PCNX3 PELI3 PLCB3 POLA2 PPP1R14B PPP2R5B PRDX5 PYGM RAB1B RASGRP2 RBM14 RBM14-RBM4 RBM4 RBM4B RCE1 RCOR2 RELA RIN1 RNASEH2C RPS6KA4 RTN3 SAC3D1 SART1 SCYL1 SF1 SF3B2 SIPA1 SLC22A11 SLC22A12 SLC25A45 SLC29A2 SNX15 SNX32 SPDYC SPINDOC SPTBN2 STIP1 SYVN1 TIGD3 TM7SF2 TMEM151A TOP6BL TRMT112 TRPT1 TSGA10IP VEGFB YIF1A ZDHHC24 ZFPL1 ZFTA ZNHIT2 ZNRD2

Column: thnov09p6856s2.xlsx-Table_S14-Unnamed_181
Caption: Supplementary tables  Click here for additional data file
Genes (11): ASIC4 CHPF DES DNPEP GMPPA INHA OBSL1 SLC4A3 SPEG STK11IP TMEM198

Column: thnov09p6856s2.xlsx-Table_S14-Unnamed_182
Caption: Supplementary tables  Click here for additional data file
Genes (79): AARSD1 ACBD4 ADAM11 AOC2 AOC3 ARHGAP27 ARL17A ARL17B ARL4D ASB16 ATXN7L3 BRCA1 C1QL1 CCDC43 CD300LG CFAP97D1 CRHR1 DBF4B DCAKD DHX8 DNAAF19 DUSP3 EFTUD2 ETV4 FAM171A2 FMNL1 FZD2 G6PC1 G6PC3 GFAP GJC1 GOSR2 GPATCH8 GRN HDAC5 HEXIM1 HEXIM2 HIGD1B HROB IFI35 ITGA2B KANSL1 KIF18B LRRC37A LRRC37A2 LSM12 MAP3K14 MAPT MEIOC MEOX1 MPP2 MPP3 NAGS NBR1 NMT1 NSF PLCD3 PLEKHM1 PPY PSME3 PYY RND2 RPL27 RPRML RUNDC1 RUNDC3A SLC25A39 SLC4A1 SOST SPATA32 SPPL2C STH TMEM101 TMEM106A TMUB2 UBTF VAT1 WNT3 WNT9B

Column: thnov09p6856s2.xlsx-Table_S14-Unnamed_187
Caption: Supplementary tables  Click here for additional data file
Genes (5): COQ8A ITPKB PARP1 PSEN2 STUM

Column: thnov09p6856s2.xlsx-Table_S14-Unnamed_190
Caption: Supplementary tables  Click here for additional data file
Genes (55): ABHD11 BAZ1B BCL7B BUD23 CALN1 CASTOR2 CCL24 CCL26 CLDN3 CLDN4 CLIP2 DNAJC30 DTX2 EIF4H ELN FKBP6 FZD9 GALNT17 GTF2I GTF2IRD1 GTF2IRD2 GTF2IRD2B HIP1 HSPB1 LAT2 LIMK1 MDH2 METTL27 MLXIPL NCF1 NSUN5 POM121 POM121C POMZP3 POR RCC1L RFC2 RHBDD2 SPDYE5 SPDYE8 SRRM3 SSC4D STX1A STYXL1 TBL2 TMEM120A TMEM270 TRIM50 TRIM73 TRIM74 TYW1B UPK3B VPS37D YWHAG ZP3

Column: thnov09p6856s2.xlsx-Table_S14-Unnamed_191
Caption: Supplementary tables  Click here for additional data file
Genes (18): ACTL6B AGFG2 EPO FBXO24 GIGYF1 GNB2 LRCH4 MEPCE MOSPD3 NYAP1 PCOLCE POP7 PPP1R35 SAP25 SPACDR TFR2 TSC22D4 ZAN

Column: thnov09p6856s2.xlsx-Table_S14-Unnamed_198
Caption: Supplementary tables  Click here for additional data file
Genes (32): ACTN3 BBS1 BRMS1 C11orf86 CCDC87 CCS CD248 CNIH2 CTSF DPP3 KLC2 LRFN4 MRPL11 NPAS4 PACS1 PC PELI3 RAB1B RBM14 RBM14-RBM4 RBM4 RBM4B RCE1 RHOD RIN1 SLC29A2 SPTBN2 SYT12 TMEM151A TOP6BL YIF1A ZDHHC24

Column: thnov09p6856s2.xlsx-Table_S14-Unnamed_199
Caption: Supplementary tables  Click here for additional data file
Genes (14): ALX4 CD82 CHST1 CRY2 FREY1 LARGE2 MAPK8IP1 PEX16 PHF21A PRDM11 SLC35C1 SYT13 TP53I11 TSPAN18

Column: thnov09p6856s2.xlsx-Table_S14-Unnamed_203
Caption: Supplementary tables  Click here for additional data file
Genes (261): ACOXL ACTG2 ACTR1B ACTR3 ADRA2B AFF3 ALMS1 ANAPC1 ANKRD23 ANKRD36 ANKRD36B ANKRD39 ARID5A ASTL ATOH8 AUP1 BCL2L11 BOLA3 BUB1 C1QL2 C2orf15 C2orf68 C2orf76 C2orf78 C2orf81 CAPG CCDC138 CCDC142 CCDC93 CCT7 CD8A CD8B CFAP221 CHCHD5 CHMP3 CHST10 CIAO1 CKAP2L CNGA3 CNNM3 CNNM4 CNOT11 COA5 COX5B CRACDL CREG2 CTNNA2 CYP26B1 DBI DCTN1 DDX18 DGUOK DNAH6 DOK1 DPP10 DQX1 DUSP11 DUSP2 DYSF ECRG4 EDAR EGR4 EIF2AK3 EIF5B ELMOD3 EMX1 EN1 EVA1A EXOC6B FABP1 FAHD2A FAHD2B FAM178B FBLN7 FBXO41 FER1L5 FHL2 FOXD4L1 FOXI3 GCC2 GCFC2 GGCX GNLY GPAT2 GPR45 HK2 HTRA2 IL18R1 IL18RAP IL1A IL1B IL1R1 IL1R2 IL1RN IL33R IL36A IL36B IL36G IL36R IL36RN IL37 IL38 IMMT INO80B INPP4A INSIG2 ITPRIPL1 KANSL3 KCMF1 KCNIP3 KDM3A KRCC1 LBX2 LIMS1 LIMS3 LIPT1 LMAN2L LONRF2 LOXL3 LRRTM1 LRRTM4 LYG1 LYG2 M1AP MAL MALL MAP4K4 MARCO MAT2A MERTK MGAT4A MITD1 MOB1A MOGS MRPL19 MRPL30 MRPL35 MRPL53 MRPS5 MRPS9 MTHFD2 MTLN NAT8 NCAPH NCK2 NEURL3 NMS NOTO NPAS2 NPHP1 PAIP2B PAX8 PCGF1 PDCL3 PLGLB1 PLGLB2 POLE4 POLR1A POLR1B POU3F3 PRADC1 PROM2 PSD4 PTCD3 RAB11FIP5 RABL2A RANBP2 REEP1 REG1A REG1B REG3A REG3G RETSAT REV1 RFX8 RGPD1 RGPD2 RGPD3 RGPD4 RGPD5 RGPD6 RGPD8 RMND5A RNF103 RNF103-CHMP3 RNF149 RNF181 RPIA RPL31 RTKN SCTR SEMA4C SEMA4F SEPTIN10 SFTPB SFXN5 SH2D6 SH3RF3 SLC20A1 SLC35F5 SLC4A5 SLC5A7 SLC67A2 SLC9A2 SLC9A4 SMYD1 SMYD5 SNRNP200 SOWAHC SPMIP9 SPR ST3GAL5 ST6GAL2 STAMBP STARD7 STEAP3 SUCLG1 SULT1C2 SULT1C3 SULT1C4 TACR1 TBC1D8 TCF7L1 TEKT4 TET3 TGFBRAP1 TGOLN2 THNSL2 TLX2 TMEM127 TMEM131 TMEM150A TMEM177 TMEM182 TMEM37 TMEM87B TMSB10 TPRKB TRABD2A TRIM43 TRIM43B TSGA10 TSLIG2 TTC31 TTL TXNDC9 UNC50 USP39 UXS1 VAMP5 VAMP8 VWA3B WBP1 WDR54 ZAP70 ZC3H6 ZC3H8 ZNF2 ZNF514 ZNF638 ZNG1B

Column: thnov09p6856s2.xlsx-Table_S14-Unnamed_204
Caption: Supplementary tables  Click here for additional data file
Genes (55): ACD AGRP ATP6V0D1 B3GNT9 C16orf86 CA7 CARMIL2 CBFB CDH16 CENPT CES2 CES3 CES4A CIAO2B CTCF CTRL DDX28 DPEP2 DPEP3 DUS2 E2F4 EDC4 ELMO3 ENKD1 EXOC3L1 FBXL8 FHOD1 GFOD2 HSD11B2 HSF4 KCTD19 LCAT LRRC36 MATCAP1 NAE1 NOL3 NRN1L NUTF2 PARD6A PDP2 PHAF1 PLEKHG4 PSKH1 PSMB10 RANBP10 RIPOR1 RRAD SLC12A4 SLC9A5 THAP11 TMEM208 TPPP3 TRADD TSNAXIP1 ZDHHC1

Column: thnov09p6856s2.xlsx-Table_S14-Unnamed_205
Caption: Supplementary tables  Click here for additional data file
Genes (107): AKAP10 ALDH3A1 ALDH3A2 ALDOC ALKBH5 ATPAF2 B9D1 BLTP2 CCDC144A CDRT15L2 CENPV COPS3 CRYBA1 DHRS13 DHRS7B DRC3 DRG2 EPN2 ERAL1 EVPLL FAM222B FBXW10 FLCN FLII FLOT2 FOXN1 FOXO3B GID4 GRAP GRAPL IFT20 KCNJ12 KCNJ18 KSR1 LGALS9 LGALS9B LGALS9C LLGL1 LRRC75A LYRM9 MAP2K3 MAPK7 MED9 MFAP4 MIEF2 MPRIP MYO15A MYO18A NATD1 NCOR1 NEK8 NLK NOS2 NT5M NUFIP2 PEMT PHF12 PIGL PIGS PIPOX PLD6 POLDIP2 PROCA1 PRPSAP2 RAB34 RAI1 RASD1 RNF112 RPL23A RSKR SACK1G SARM1 SDF2 SEBOX SEZ6 SHMT1 SLC13A2 SLC46A1 SLC47A1 SLC47A2 SLC5A10 SMCR8 SPAG5 SPECC1 SREBF1 SUPT6H TBC1D28 TLCD1 TMEM11 TMEM97 TNFAIP1 TNFRSF13B TOM1L2 TOP3A TRAF4 TRPV2 TTC19 TVP23B UBB ULK2 UNC119 USP22 VMA12 VTN WSB1 ZNF287 ZNF624

Column: thnov09p6856s2.xlsx-Table_S14-Unnamed_207
Caption: Supplementary tables  Click here for additional data file
Genes (103): ACAP3 ACOT7 ACTRT2 AGRN AJAP1 ANKRD65 ARHGEF16 ATAD3A ATAD3B ATAD3C AURKAIP1 B3GALT6 C1QTNF12 C1orf159 C1orf174 CALML6 CAMTA1 CCDC27 CCNL2 CDK11A CDK11B CEP104 CFAP74 CHD5 CPTP DFFB DNAJC11 DVL1 ESPN FAAP20 FNDC10 GABRD GNB1 GPR153 HES2 HES3 HES4 HES5 ICMT INTS11 ISG15 KCNAB2 KLHL17 KLHL21 LRRC47 MEGF6 MIB2 MMEL1 MMP23B MORN1 MRPL20 MXRA8 NADK NOC2L NOL9 NPHP4 OR4F16 OR4F29 OR4F3 OR4F5 PANK4 PER3 PERM1 PEX10 PHF13 PLCH2 PLEKHG5 PLEKHN1 PRDM16 PRKCZ PRXL2B PUSL1 RER1 RNF207 RNF223 RPL22 SAMD11 SCNN1D SDF4 SKI SLC35E2B SSU72 TAS1R1 TAS1R3 THAP3 TMEM240 TMEM278 TMEM52 TNFRSF14 TNFRSF18 TNFRSF25 TNFRSF4 TNFRSF9 TP73 TPRG1L TTC34 TTLL10 UBE2J2 UTS2 VAMP3 VWA1 WRAP73 ZBTB48

Column: thnov09p6856s2.xlsx-Table_S14-Unnamed_208
Caption: Supplementary tables  Click here for additional data file
Genes (7): CD53 KCNA10 KCNA2 KCNA3 LAMTOR5 PROK1 SLC16A4

Column: thnov09p6856s2.xlsx-Table_S14-Unnamed_209
Caption: Supplementary tables  Click here for additional data file
Genes (54): ACTB ADAP1 AIMP2 AMZ1 AP5Z1 BRAT1 CARD11 CCZ1 CHLSN CHST12 COX19 CYP2W1 DNAAF5 EIF3B ELFN1 FAM20C FBXL18 FOXK1 FSCN1 GET4 GNA12 GPER1 GPR146 INTS1 IQCE LFNG MAD1L1 MAFK MICALL2 MMD2 MRM2 NUDT1 OCM PAPOLB PDGFA PMS2 PRKAR1B PSMG3 RADIL RBAK RBAK-RBAKDN RNF216 RSPH10B RSPH10B2 SDK1 SLC29A4 SNX8 SUN1 TMEM184A TNRC18 TTYH3 UNCX WIPI2 ZFAND2A

Column: thnov09p6856s2.xlsx-Table_S14-Unnamed_211
Caption: Supplementary tables  Click here for additional data file
Genes (9): ACER3 B3GNT6 CAPN5 EMSY GDPD4 LRRC32 MYO7A OMP TSKU
